Gene lists read by software from the paper's tables and supplementary files (Rummagene). Names were converted to human gene symbols, whatever the organism studied; row order is not kept.

Genes (9): ACTB, CDKN1A, CDKN2A, CXCL8, EIF2S1, IDH2, IL6, MMP1, TP53
Column: ACEL-25-e70328.nxml-TABLE_1-Genes

Paper: PMC12744960
